Paper: PMC5998305
Gene lists read by software from the paper's tables and supplementary files (Rummagene). Names were converted to human gene symbols, whatever the organism studied; row order is not kept.

Column: mmc2.xlsx-Table_S2-Unnamed_1
Caption: screening revealed the significant differential expression of 1,818 genes (p < 0.01; Figure 1B; **Table S2**)  Table S2. Differentially Expressed Genes in OC- versus FTE-Derived Spheres
Genes (831): A4GALT AADAC ABCA1 ABCA3 ABCA6 ABCA9 ABHD15 ABI3BP ABLIM1 ACKR1 ACTBL2 ADAMTS1 ADAMTS2 ADAMTS3 ADAMTS9 ADAMTSL5 ADGRG1 ADGRL3 ADRA2A AFDN AHNAK2 AKAP12 ALCAM ALDH1A2 ALDH1B1 AMOT ANGPTL1 ANGPTL4 ANKRD30B ANO8 ANTXR1 ANTXR2 ANXA10 ANXA3 ANXA8 ANXA8L1 AOPEP AP1S3 APBB2 APOA1 AQP1 AQP9 AR ARFGEF3 ARHGAP10 ARHGAP18 ARHGAP22 ARHGAP24 ARHGAP29 ARHGAP44 ARHGEF3 ARHGEF37 ARMC7 ARMC9 ASPA ASPH ASPN ATF3 ATP2B1 ATP8A1 ATP8B4 ATRNL1 B3GALNT1 B4GALT5 BCAM BCAS1 BCDIN3D BCHE BEX1 BEX2 BEX5 BHLHE41 BICC1 BICDL1 BIRC3 BLID BMP1 BMP2 BNIP3 BRI3 BST2 C19orf33 C1orf116 C1orf21 C2 C3AR1 C7 CA11 CA12 CA2 CADM3 CALB1 CALB2 CALCRL CALHM5 CAMK2D CAPRIN2 CASP10 CAV1 CAVIN2 CCDC144A CCDC200 CCDC68 CCDC80 CCDC88A CCN4 CCNA1 CCND2 CCNL1 CD24 CD248 CD44 CD68 CD9 CDH1 CDH13 CDH6 CDK5RAP3 CDKN2B CDON CELSR2 CENPP CEP55 CERS6 CES4A CFTR CHD9 CHI3L1 CHI3L2 CHMP4C CHODL CHPT1 CLCA2 CLDN1 CLDN10 CLDN12 CLEC2D CLEC4M CLGN CLIC2 CLMP CLSPN CLU CMKLR1 CMKLR2 CMTM4 CMTM8 CMYA5 CNOT12 CNTLN CNTROB COL1A1 COL1A2 COL3A1 COL5A2 COL8A1 COLGALT1 COLGALT2 CPD CPEB4 CRACDL CRB3 CREB3L1 CREB5 CREG2 CRIM1 CRIP1 CSAD CSGALNACT2 CSMD2 CSTA CT47B1 CTAGE4 CTC1 CTNNAL1 CTSB CTTNBP2 CXCL12 CXCL14 CXCL16 CXCL3 CXorf49 CYFIP2 CYSTM1 DAB2 DAPL1 DCAF15 DCDC2 DCHS1 DCLK1 DCN DCPS DDR2 DENND1A DEPDC1B DEPP1 DEPTOR DES DIAPH2 DIRAS3 DLGAP1 DMXL2 DNAJB4 DNAJC22 DNER DOCK11 DOCK4 DOCK7 DOCK9 DPYSL3 DSP DTWD1 DUSP10 DUSP6 DYNC2H1 E2F7 ECM1 ECM2 EEF2K EEIG1 EFEMP1 EFEMP2 EFNA1 EFNA5 EHBP1L1 ELK3 ELL2 ELOVL7 EMP1 EMX2 ENPP1 ENPP2 ENPP4 ENPP5 ENTPD7 EPB41 EPB41L5 EPHX4 EPN3 EPS8L1 ERICH5 ESRP1 ESYT3 EVI2A EVI2B EVI5 EXOC6 EYA4 EZR F11R FAM180A FAP FBN2 FBXO2 FBXO21 FERMT2 FGF14 FGF18 FGF7 FGFBP1 FHOD3 FIG4 FKBP11 FLRT2 FMNL2 FMOD FOLR1 FOSL1 FOXF1 FOXF2 FRMD4B FRMD5 FRY FSTL1 FURIN FUT8 FZD3 GAL3ST2 GALNT12 GALNT6 GAP43 GARIN5A GASK1B GBP1 GBP2 GCA GCH1 GCHFR GCNT1 GFRA4 GGCT GLB1L GLIPR1 GLIS3 GLRX GMPR GNL1 GORAB GPC6 GPN1 GPR141 GPR183 GPR87 GPRC5A GPRC5C GPX3 GRAMD1B GRAMD2B GRB7 GRIA3 GSTO2 GUCY1A2 H1-0 H1-10 H2BC17 H2BC21 H4C2 HAGH HAND2 HBD HERC4 HILPDA HLF HLX HMCN1 HMGA1 HMGA2 HNMT HOOK1 HOXA2 HOXA4 HOXA5 HOXC8 HP HS2ST1 HS6ST3 HSD11B1 HSD17B11 HSD17B6 HSPA12A HSPA4L HSPB6 HSPB7 HTATIP2 HTR7 HTRA1 HYCC1 ICA1 IFIT1 IFITM1 IGFALS IGFBP2 IGFBP6 IGFL2 IL13RA2 IL16 IL1A IL22RA1 IL33 IL4R IL6 IL6R IL6ST IMPA1 INSR INSYN2B IRAK3 IRF6 ISG20 ITGA5 ITGA6 ITGB4 ITLN1 ITPR3 JUP KCNJ12 KCNJ13 KCNJ15 KCNK6 KCNMA1 KCTD12 KCTD8 KIAA0040 KIRREL1 KLK10 KLK11 KLK7 KLK8 KRIT1 KRT7 KRTAP10-10 KRTCAP3 KSR1 LAD1 LAMA4 LAMB1 LAMB3 LAMC1 LAMC2 LAPTM4B LDHA LDOC1 LEMD1 LGALS2 LGR4 LHB LIF LIMA1 LIMS3 LIN37 LIPG LMBR1 LMTK2 LONP2 LONRF1 LOX LOXL1 LOXL2 LOXL4 LPAR5 LPCAT2 LRP1 LRRC37B LRRN1 LSR LTBP1 LTBP2 LUM LYPD1 LYSET LYZ MAB21L2 MAGOH MAL MAL2 MAMDC2 MAML2 MAN1A1 MAP2 MAP7 MAPK7 MARVELD2 MATN3 MBNL2 MBOAT1 MCUB MEDAG MET MFAP4 MFAP5 MFSD2A MFSD6 MGAT4A MIF4GD MIIP MISP MKLN1 MLKL MLLT11 MLPH MMD MME MMP2 MMP24 MMP7 MOB1B MOXD1 MPZL3 MRAP2 MRC2 MRGPRG MRPS2 MSLN MST1R MT1F MT1G MUC1 MUC16 MYEF2 MYO5B MYO5C MYO9B MYORG NAPB NAV1 NAV3 NBEAL2 NDUFB5 NECTIN2 NEIL1 NEK7 NET1 NFASC NFIB NFYB NME5 NMU NOAZFP NPR1 NPY1R NRCAM NRK NRN1L NRP1 NT5E NUDT9 NUP54 OCLN ODC1 ODF2L OLFML1 OLFML3 OPHN1 OR1J4 OSR1 OTULINL P4HA1 PAEP PAPSS2 PAQR5 PARD6B PARG PARM1 PARP9 PATJ PAX8 PCBD1 PCDH1 PCDH7 PDCD2L PDE10A PDGFRA PDK1 PDK4 PDLIM1 PEMT PEX39 PFKFB2 PGAM1 PGGHG PHLDA1 PI4K2A PIP4K2C PKHD1L1 PKP2 PLA2G10 PLA2R1 PLAAT3 PLAT PLAU PLCB1 PLCL1 PLEKHA5 PLEKHG2 PLEKHG3 PLK2 PLLP PLOD1 PLPBP PLTP PLXDC2 PM20D2 PMAIP1 PNPO POF1B POLR2I PPA1 PPARG PPBP PPP1R3C PPP1R9A PPP3CC PRAMEF22 PRDM8 PRG2 PRG4 PRICKLE2 PRKAA2 PRNP PRR15L PRR16 PRR9 PRRG1 PRRT3 PRSS23 PRSS8 PSORS1C1 PTGES PTGS1 PTHLH PTN PTPN22 PTPRE PTPRG PTPRH PTPRJ PTPRM PTX3 PXMP2 PXYLP1 PYROXD2 QPCT RAB17 RAB27B RAB33A RAP1GAP2 RAPH1 RARRES1 RASD1 RASEF RASGEF1A RASGRP1 RBBP8 RBMS1 RBP1 RCAN2 REPS2 RFK RGS17 RHOF RHPN2 RIMKLB RNF175 ROR2 RORB RPAIN RPS12 RRAGD RSAD2 RSPO3 RTL5 RUNX1T1 S100A9 SACM1L SAMD3 SAMD9L SAMHD1 SASH1 SAV1 SBSN SBSPON SCARA3 SCARF2 SCEL SCG2 SCGB1D2 SCGB2A2 SCN8A SCNN1A SDCCAG8 SEC11C SEL1L SEL1L3 SELENON SEMA3C SERPINB9 SERPINE2 SERPINF1 SERTM1 SERTM2 SFN SGCD SGPP2 SH2D4A SH3BGRL2 SH3PXD2B SH3RF2 SHC1 SHE SHROOM3 SHTN1 SIGLEC7 SIPA1L1 SLAIN1 SLC16A13 SLC16A4 SLC16A6 SLC17A5 SLC20A1 SLC22A3 SLC22A5 SLC24A3 SLC25A4 SLC28A3 SLC35F2 SLC40A1 SLC43A3 SLC44A2 SLC44A4 SLC45A4 SLC46A2 SLC46A3 SLC47A1 SLC4A11 SLC4A4 SLC7A7 SLFN13 SLIT3 SLPI SMC4 SMDT1 SMIM24 SMPD3 SMPDL3B SMR3A SMURF2 SMYD3 SNAI2 SNRNP48 SNRPN SORL1 SORT1 SOX12 SOX17 SPDL1 SPEN SPINT1 SPINT2 SPOCD1 SPP1 SPSB1 SRGN SRPX2 SST ST14 ST6GAL1 ST6GAL2 ST6GALNAC3 ST6GALNAC6 ST8SIA4 STAMBPL1 STK17A STK26 STMN2 STON1-GTF2A1L STS STX3 SULF1 SV2A SVEP1 SYNE2 SYNGR2 SYNPO2 TACC2 TAS2R30 TCEA3 TCEAL1 TCF7L1 TDO2 TDRD7 TEAD3 TEC TENM4 TGFB1 TGFB2 THBD THBS2 THEMIS2 THRSP TINAGL1 TLR2 TM7SF2 TMEM106A TMEM139 TMEM158 TMEM160 TMEM171 TMEM205 TMEM238 TMEM25 TMEM278 TMEM91 TMOD1 TMT1A TNC TNFAIP1 TNFRSF11B TNFSF4 TNNC1 TNS4 TNXB TOM1L1 TOP2A TP53I3 TPD52L1 TREM1 TREX2 TRIM67 TRPS1 TRUB2 TSC22D3 TSHZ2 TSPAN12 TSPAN18 TSPAN9 TSTD1 TSTD2 TUBB4A TUT7 TWIST2 TXK TXNRD1 TYROBP TYRP1 UBE2T UGDH UGT2B7 UGT8 UNC5B UPK1B USP2 VAMP8 VAT1L VCAM1 VEGFA VEGFC VEPH1 VPS25 VSIG10 VWA5A ZC3HAV1L ZDHHC2 ZEB2 ZKSCAN3 ZNF185 ZNF250 ZNF443 ZNF521 ZNF765 ZNF823 ZNHIT3

Column: mmc3.xlsx-Table_S3-Table_S3_Upstream_regulator_analysis_of_genes_differentially_expressed_in_HGSOC-derived_spheres
Caption: or with OC development, such as TWIST2, SNAI1 and SNAI2, NKX2-3, FOXM1, and HOXD3 (**Table S3**)  Table S3. Upstream Regulator Analysis of Genes Differentially Expressed in HGSOC-Derived Spheres
Genes (18): AHR DNMT3B FOXA2 FOXM1 HOXD3 MEF2C NKX2-3 NRIP1 RARA REL SNAI1 SNAI2 TFAP4 TP73 TRIM24 TWIST2 VDR YY1
